Paper: PMC8082113
Gene lists read by software from the paper's tables and supplementary files (Rummagene). Names were converted to human gene symbols, whatever the organism studied; row order is not kept.

Column: Table_1.DOCX-0-Symbol
Caption: including TNM staging, tumor size, lymph node metastasis, and distant metastasis (Table 1 and **Supplementary Figure 1A**)  Click here for additional data file
Genes (94): ACOT1, ARL6IP6, ASS1, BATF2, BTC, C1orf210, CD74, CLDN2, CMPK2, CXCR3, CYP2J2, DDIT4, DDX60, DDX60L, EGR2, EIF2AK2, ENTPD2, EPSTI1, ETV7, EXOC3L1, FN1, FOXM1, GBP1, GBP4, GJB1, GTF2H2C, H6PD, HELZ2, HERC5, HERC6, HSD11B2, HSH2D, IFI16, IFI44, IFI44L, IFI6, IFIH1, IFIT3, IFIT5, IFITM1, IFITM3, IGFL2, IL12RB1, KLK5, KLK7, LAMP3, LGALS9, LMF1, MAB21L4, MGAT3, MLXIPL, MUC5B, MX1, MX2, NLRC5, OAS2, OAS3, ONECUT3, PARN, PARP10, PARP12, PARP14, PARP9, PDXDC1, PHF11, PLEKHA4, PLSCR1, PRSS8, PRXL2B, RIGI, RNF144A, RPS17, RSAD2, RTP4, SAMD9, SAMD9L, SAMHD1, SCIN, SLC15A3, SP100, SP110, SULT2B1, TMPRSS3, TNFSF10, TNFSF13B, TRIM22, TRIM5, TTBK1, UBE2L6, UNC5B, USP18, VIM, XAF1, ZBP1

Column: Table_1.DOCX-1-Symbol
Caption: including TNM staging, tumor size, lymph node metastasis, and distant metastasis (Table 1 and **Supplementary Figure 1A**)  Click here for additional data file
Genes (111): ABR, ADORA2A, ANKRD1, APOBEC3G, APOL1, APOL3, BATF2, BIRC3, BNIP5, BST2, C1R, C1S, C3, C4BPA, CCL20, CD74, CIITA, CIMAP1B, CMPK2, CSF1, CTSS, CX3CL1, CXCL5, CXCL8, CXCR4, CYP2J2, CYTIP, DTX3L, DUOX2, DUOXA2, EPSTI1, ETV7, FBXO6, FLT3LG, FZD2, GBP1, GBP2, GIMAP2, GMFG, GSDMB, H1-5, H4C8, HDAC9, HERC6, HSH2D, ICAM1, IFI16, IFI44L, IFI6, IFIH1, IFIT1, IFIT5, IFITM1, IFITM3, IL12RB1, IL32, IL4I1, IRF1, IRF9, ISG15, KISS1, LAMP3, LGALS9, MB, MX1, NAPRT, NEURL3, NOMO1, OAS2, OAS3, PARP12, PARP9, PHF11, PHOSPHO2-KLHL23, PLEKHA4, POU2F2, PRXL2B, PTPRM, RGCC, RPS17, RPS18, RSAD2, RTP4, SAA1, SAA2, SAMD9L, SAMHD1, SECTM1, SH2D1B, SIRT4, SLC15A3, SLC2A5, SLCO5A1, SP100, SP110, TDRD7, TMEM156, TNFSF13B, TRANK1, TRIM14, TRIM21, TRIM22, TRIM5, UBA7, UBE2L6, USP18, VSNL1, WARS1, XAF1, ZBP1, ZC3H12C
